Gene lists read by software from the paper's tables and supplementary files (Rummagene). Names were converted to human gene symbols, whatever the organism studied; row order is not kept.

Genes (439): ABL1, ABL2, ACVR1, ACVR1B, ACVR1C, ACVR2A, ACVR2B, ACVRL1, ADCK1, AKT1, AKT2, AKT3, ALK, AMHR2, ARAF, ATM, ATR, AURKA, AURKB, AURKC, AXL, BCKDK, BCR, BLK, BMP2K, BMPR1A, BMPR1B, BMPR2, BMX, BRAF, BRD2, BRD3, BRD4, BRDT, BRSK1, BRSK2, BTK, BUB1, BUB1B, CAMK1, CAMK1D, CAMK1G, CAMK2A, CAMK2B, CAMK2D, CAMK2G, CAMK4, CAMKK1, CAMKK2, CAMKV, CASK, CDC42BPA, CDC42BPG, CDC7, CDK10, CDK12, CDK13, CDK14, CDK16, CDK17, CDK18, CDK19, CDK2, CDK20, CDK3, CDK4, CDK5, CDK6, CDK7, CDK8, CDK9, CDKL1, CDKL2, CHEK1, CHEK2, CHUK, CILK1, CIT, CLK1, CLK2, CLK3, CLK4, COQ8A, CSF1R, CSK, CSNK1A1, CSNK1A1L, CSNK1D, CSNK1E, CSNK1G1, CSNK1G2, CSNK1G3, CSNK2A1, CSNK2A2, DAPK1, DAPK2, DAPK3, DDR1, DDR2, DMPK, DYRK1A, DYRK1B, DYRK2, DYRK3, EEF2K, EGFR, EIF2AK1, EIF2AK2, EIF2AK3, EIF2AK4, EPHA1, EPHA2, EPHA3, EPHA4, EPHA5, EPHA6, EPHA7, EPHA8, EPHB1, EPHB2, EPHB3, EPHB4, EPHB6, ERBB2, ERBB3, ERBB4, ERN1, FASTK, FER, FES, FGFR1, FGFR2, FGFR3, FGFR4, FGR, FLT1, FLT3, FLT4, FRK, FYN, GAK, GRK1, GRK2, GRK3, GRK4, GRK5, GRK6, GRK7, GSK3A, GSK3B, GUCY2C, GUCY2D, GUCY2F, HCK, HIPK1, HIPK2, HIPK3, HSPB8, HUNK, IGF1R, IKBKB, IKBKE, ILK, INSR, INSRR, IRAK1, IRAK2, IRAK3, IRAK4, ITK, JAK1, JAK2, JAK3, KALRN, KDR, KIT, KSR1, KSR2, LATS1, LATS2, LCK, LIMK1, LIMK2, LMTK2, LMTK3, LTK, LYN, MAP2K1, MAP2K2, MAP2K3, MAP2K4, MAP2K5, MAP2K6, MAP2K7, MAP3K1, MAP3K10, MAP3K11, MAP3K12, MAP3K13, MAP3K14, MAP3K2, MAP3K20, MAP3K3, MAP3K4, MAP3K5, MAP3K6, MAP3K7, MAP3K8, MAP3K9, MAP4K1, MAP4K2, MAP4K3, MAP4K4, MAP4K5, MAPK1, MAPK10, MAPK11, MAPK12, MAPK13, MAPK14, MAPK15, MAPK3, MAPK4, MAPK6, MAPK7, MAPK8, MAPK9, MAPKAPK2, MAPKAPK3, MAPKAPK5, MARK1, MARK2, MARK3, MARK4, MAST1, MAST2, MAST3, MATK, MELK, MERTK, MET, MINK1, MKNK1, MKNK2, MLKL, MOS, MST1R, MTOR, MUSK, MYLK, MYLK2, MYO3A, NEK1, NEK11, NEK2, NEK3, NEK4, NEK6, NEK7, NEK8, NEK9, NLK, NPR1, NPR2, NRBP1, NRK, NTRK1, NTRK2, NTRK3, NUAK1, NUAK2, OBSCN, OXSR1, PAK1, PAK2, PAK3, PAK4, PAK5, PAK6, PASK, PBK, PDGFRA, PDGFRB, PDIK1L, PDK1, PDK2, PDK3, PDK4, PDPK1, PHKG1, PHKG2, PIK3R4, PIM1, PIM2, PIM3, PINK1, PKMYT1, PKN1, PKN2, PKN3, PLK1, PLK2, PLK3, PLK4, PRKAA1, PRKAA2, PRKACA, PRKACB, PRKACG, PRKCA, PRKCB, PRKCD, PRKCE, PRKCG, PRKCH, PRKCI, PRKCQ, PRKCZ, PRKD1, PRKD2, PRKD3, PRKDC, PRKG1, PRKG2, PRKX, PRP4K, PSKH1, PTK2, PTK2B, PTK6, PTK7, RAF1, RET, RIOK1, RIPK1, RIPK2, RIPK3, RIPK4, RNASEL, ROCK1, ROCK2, ROR1, ROR2, ROS1, RPS6KA1, RPS6KA2, RPS6KA3, RPS6KA4, RPS6KA5, RPS6KA6, RPS6KB1, RPS6KB2, RPS6KC1, RYK, SCYL1, SCYL2, SCYL3, SGK1, SGK2, SGK3, SIK2, SLK, SMG1, SNRK, SRC, SRMS, SRPK1, SRPK2, SRPK3, STK10, STK11, STK16, STK17A, STK17B, STK24, STK25, STK3, STK35, STK36, STK38, STK38L, STK39, STK4, STK40, STRADA, STRADB, SYK, TAF1, TAF1L, TAOK1, TAOK2, TAOK3, TBK1, TEC, TEK, TESK1, TESK2, TGFBR1, TGFBR2, TIE1, TLK1, TLK2, TNIK, TNK1, TNK2, TNNI3K, TP53RK, TRIB1, TRIB2, TRIB3, TRIM24, TRIM28, TRIM33, TRIO, TRPM7, TRRAP, TSSK1B, TSSK2, TSSK3, TSSK4, TTBK1, TTK, TTN, TXK, TYK2, TYRO3, UHMK1, ULK1, ULK2, ULK4, VRK1, WEE1, WHR1, WNK1, WNK2, WNK3, WNK4, YES1, ZAP70
Column: 1477-5956-12-36-S8.xlsx-kinases-KEA_analysis_results_significantly_p-value_0_01_enriched_kinases_in_case_dataset_red_fill_and_control_dataset_blue_fill_are_written_in_bold; 1477-5956-12-36-S8.xlsx-kinases-Unnamed_9
Caption: kinases, kinase families, and kinase classes for these datasets are shown in Additional file **8**  Additional file 8: Table S7The KEA kinase enrichment analysis results for the PhosFox-processed control and case datasets from the qualitative case study example  Click here for file

Genes (64): AKT1, ALK, AXL, BCR, CAMK1, CAMK2B, CAMKK2, CASK, CDC7, CHEK2, CLK1, CSK, DAPK1, DDR1, DMPK, DYRK1A, EGFR, EIF2AK3, EPHA1, FASTK, FER, HSPB8, INSR, IRAK1, KDR, MAP3K13, MET, MOS, MUSK, NRBP1, PBK, PDGFRB, PDK1, PHKA2, PIK3R4, PIM1, PKN1, PLK1, PRKD1, PRKG1, PRRT2, PTK2, PTK7, RET, RPS6KA5, RYK, SGK1, SPG21, SRC, STK24, SYK, TAF1, TBK1, TEC, TIE1, TNK2, TP53RK, TRIM24, TRIO, TTBK2, TTK, UHMK1, WHR1, ZHX2
Column: 1477-5956-12-36-S8.xlsx-kinasefamiles-KEA_analysis_results_significantly_p-value_0_01_enriched_kinase_families_in_case_dataset_red_fill_and_control_dataset_blue_fill_are_written_in_bold; 1477-5956-12-36-S8.xlsx-kinasefamiles-Unnamed_9

Paper: PMC4098950
